Gene lists read by software from the paper's tables and supplementary files (Rummagene). Names were converted to human gene symbols, whatever the organism studied; row order is not kept.

Genes (20): CCR7 CCR8 CD2 CD3D CD3E CD8A CD8B CEACAM8 CTLA4 FOXP3 GZMB HLA-DPA1 HLA-DPB1 HLA-DQB1 HLA-DRA LAG3 STAT1 STAT4 STAT5B TBX21
Column: Table_3.xlsx-Sheet2-Gene_markers
Caption: PRAD ( Table 1 ). Analyses of the GEPIA database obtained similar results ( **Supplementary Table 3**)  Click here for additional data file

Genes (32): CCR7 CCR8 CD2 CD3E CD68 CD79A CD8B CTLA4 GZMB HLA-DPA1 HLA-DQB1 HLA-DRA IL10 IL13 IL17A IL21 IRF5 KIR2DL3 KIR2DL4 KIR2DS4 KIR3DL1 KIR3DL2 KIR3DL3 LAG3 MS4A4A STAT1 STAT4 STAT5A STAT5B STAT6 STIM1 VSIG4
Column: fimmu-14-1058627.nxml--Description
Caption: no significant correlation was observed between FAM110A expression and TIIC markers in PRAD ( **Table 1**)  Correlation analysis between FAM110A and related gene markers of immune cells in TIMER 2.0 (***P<0.001)rhoCD8+TcellCD8BT cell(general)CD3ECD2B cellCD79AMonocyteCD115 (CSF1R)TAMCD68IL10M1 MacrophageIRF5M2 MacrophageVSIG4MS4A4ANeutrophilsCD11b (ITGAM)CCR7NK cellKIR2DL3KIR2DL4KIR3DL1KIR3DL2KIR3DL3KIR2DS4Dendritic cellHLA-DQB1HLA-DRAHLA-DPA1BCDA-1 (CD1C)BDCA-4 (NRP1)CD11c (ITGAX)Th1STAT4STAT1IFN-g (IFNG)TNF-a(TNF)Th2STAT6STAT5AIL13TfhIL21Th17IL17ATregCCR8STAT5BTGFb (TGFB1)TexCTLA4LAG3TIM-3 (HAVCR2)GZMB

Paper: PMC10008925
